Paper: PMC10985479
Source: Rummagene, which extracts columns of genes from supplementary tables. Genes are given as human symbols even where the study used another organism, and not in the table's order.

Column: mcr-23-0629_supplementary_data_suppst2.xlsx-Sheet3-Hugo_Symbol; mcr-23-0629_supplementary_data_suppst2.xlsx-Sheet5-Hugo_Symbol
Genes (102): ACTN1 PMEPA1 ITGAV PGM3 HPGD GNAI3 NDRG1 MAK INPP4B ELK4 MAP7 NGLY1 ELL2 KLK2 CENPN ZBTB10 LMAN1 UBE2I SLC26A2 PLPP1 LIFR PTK2B H1-0 CCND3 KRT8 RRP12 ADAMTS1 TNFAIP8 CAMKK2 MAF NKX3-1 SAT1 FADS1 APPBP2 MERTK CDK6 STEAP4 SELENOP ARID5B UBE2J1 RPS6KA3 SRP19 KLK3 SEC24D ELOVL5 ABHD2 HERC3 PA2G4 DBI HMGCS1 ALDH1A3 XRCC5 ABCC4 HSD17B14 AKAP12 MYL12A ANKH ADRM1 SCD GSR RAB4A HOMER2 NCOA4 DNAJB9 CDC14B HMGCR SPCS3 TARP DHCR24 INSIG1 GPD1L TMEM50A SGK1 AKT1 IDI1 B4GALT1 PIAS1 SRF CREB3L4 XRCC6 GUCY1A1 FKBP5 ZMIZ1 SORD CCND1 ACSL3 PTPN21 PDLIM5 SLC38A2 SMS UAP1 BMPR1B SPDEF KRT19 TSC22D1 TMPRSS2 VAPA STK39 IQGAP2 AZGP1 B2M TPD52
